Source: Rummagene, which extracts columns of genes from supplementary tables. Genes are given as human symbols even where the study used another organism, and not in the table's order.

Genes (294): ABCC2 ABTB2 ACHE ACO1 ACOX2 ADAR AEN AHCYL2 ALB ALKBH8 AMOTL2 ANGPTL4 ANKRD33B ANPEP AP4E1 APOBEC3C APOL2 APOL3 APOL6 ARHGAP18 ARRDC4 ATF3 ATPSCKMT AXL B2M BATF2 BHLHE40 BIRC3 BRPF1 BST2 C1orf52 CASS4 CCL20 CCL5 CCN1 CCN2 CCND3 CCSER2 CD83 CEP135 CFAP221 CFB CHN1 CHST11 CMPK2 CNFN CPA4 CPEB2 CPEB3 CRY1 CRY2 CRYAB CSF1 CSRNP1 CTNNAL1 CTNNB1 CTSS CXCL1 CXCL3 CXCL8 CYLD CYP24A1 DAPP1 DCAF4L1 DDX60 DHX58 DKK1 DNAJC27 DOCK10 DRD1 DTX3L DUSP1 DUSP14 DUSP5 DUSP8 DYNLT2 EDAR EFHD2 EGR1 EGR2 EIF2AK2 EPHA2 EPSTI1 ETS1 F3 FAM156A FEM1C FGF9 FOS FOSL1 FOSL2 FOXC1 FPGT-TNNI3K GADD45A GADD45B GAL GATD3 GCNA GEM GPR3 H2BC21 H2BC5 HBEGF HCLS1 HDAC9 HELZ2 HERC5 HERC6 HES4 HLA-A HSH2D IER2 IFI27 IFI35 IFI44 IFI44L IFI6 IFIH1 IFIT1 IFIT2 IFIT3 IFIT5 IFITM1 IFITM2 IFITM3 IGFBP6 IGSF9 IL21R IRAK2 IRF7 ISG15 ISG20 ITGAM JMJD6 JUN KCTD5 KDM6A KIAA0040 KIFC3 KITLG KLF10 KLF4 KLRK1 KRT23 KRT80 KRTAP2-3 KSR2 LAMP3 LAP3 LATS2 LGALS3BP LGALS9 LONRF1 MAFF MAN1A1 MAP2K3 MAP3K14 MAP3K8 MED27 MEF2A MILR1 MINDY1 MITF MX1 MXD1 MXD4 MYLK N4BP3 NEDD9 NFKBIA NKX3-1 NLRC5 NMI NOCT NOL6 NR1D1 NR2F1 NR4A1 NRG1 NUAK2 OAS1 OAS2 OAS3 OASL PADI3 PARD6B PARP10 PARP12 PARP14 PARP9 PATL2 PBXIP1 PCDH7 PDE4B PER1 PHF11 PIM1 PLA2G4C PLAC1 PLB1 PLEKHA4 PLK2 PLSCR1 PLXNA2 PMAIP1 PML PNPT1 POU2F2 PPM1K PPP1R15A PRKACB PRKN PSAT1 PSMB9 PTGS1 RAET1L RASGRP3 RASSF1 RELB RIGI RIOK3 RND3 RSPO2 RUSC2 SAMD9 SAMD9L SAMHD1 SBNO2 SDC4 SECTM1 SELENOP SELPLG SEMA4A SEMA7A SERPINA5 SERPINE1 SERPINF2 SERTAD1 SESN3 SHFL SHISA5 SIX1 SLC25A25 SLC30A1 SLC6A13 SLC7A11 SLC9A1 SLFN5 SMAP1 SMIM3 SOX4 SP100 SP110 SPOCK1 SPTY2D1 SRRT STAT1 STAT2 SUMF1 TAP1 TAP2 TDRD7 TENT5B THBS1 TINAGL1 TLR5 TMEM117 TMT1A TNFAIP3 TNFRSF12A TNFRSF9 TPPP3 TRANK1 TRIM14 TRIM21 TRIM26 TTC23L TUBB2A TYMP TYW1B UBE2L6 UPP1 USP18 USP46 WDR49 WHAMM WWC1 ZBTB7C ZC3H12A ZC3HAV1 ZEB2 ZFP36 ZNF79 ZNFX1
Column: 41388_2021_1774_MOESM8_ESM.xls-Sheet1-gene
Caption: determine general functional features of significantly altered gene sets (Supplementary Fig. S4a, Supplementary Table **S1**)  Table S1

Paper: PMC8116210
